Paper: PMC7973137
Source: Rummagene, which extracts columns of genes from supplementary tables. Genes are given as human symbols even where the study used another organism, and not in the table's order.

Column: main.nxml--Antibody_against
Caption: incubated with primary antibodies overnight at 4 °C. Primary antibodies used are shown in **Table 1**  List of antibodiesα-SMACCL2CD31CXCL1CXCL2CXCR2ER-TR7F4/80Iba-1IL-1R1IL-1RAcPIL-1βIL-6IL-6RNG2S-100transthyretin
Genes (10): TTR, CXCR2, IL6, IL1RAP, CCL2, CXCL1, PECAM1, IL6R, CSPG4, CXCL2
